Paper: PMC8097135
Source: Rummagene, which extracts columns of genes from supplementary tables. Genes are given as human symbols even where the study used another organism, and not in the table's order.

Column: table1.docx-0-IL1B
Caption: Click here for additional data file
Genes (70): PADI4 TNF PLA2G2A SAA1 PTGES NCF1 IL33R PTPN22 IL10 TP53 HLA-C GUSB MAPKAPK2 IRF5 IL6ST TNFRSF1A IL2RG C5 PDGFB IL18 CD44 SLC11A1 DKK1 CCR2 HLA-DRB1 STAT4 BMP2 NOD2 TNFAIP3 FLT1 S100A9 IL12A TNFRSF1B STAT6 IL2RB SOCS3 SLC22A4 IL33 SPP1 NFKBIL1 CD244 TBX21 SERPINH1 IFNG IL6 IL1RN IL3 FOS ADAM17 LGALS3 PLA2G4A STAT1 CDKN1A VEGFA CTLA4 NR4A2 PSMB8 IL17A CCR5 TNFRSF9 MAP3K14 FSTL1 TRAF1 TRPC1 NLRP3 MMP14 MIF CXCL12 HLA-G STAT3

Column: fphar-12-648037.nxml--Compound_gene_name
Caption: evaluated the binding energy between the eight common targets and the five active compounds (**Table 5**)  Binding energy between selected targets and active compounds investigated in this studyTargetIL1BIL6VEGFATNFSTAT3FOSTP53LGALS3
Genes (21): VEGFA LGALS9 KLK7 TNF CA2 CA1 CA12 FGF2 ADORA2A LGALS3 USP14 TRIP10 CLIC2 CA9 DPP4 IMPDH2 CA14 HSP90AA1 IL6 GBP1 HNRNPR
